Paper: PMC7726022
Source: Rummagene, which extracts columns of genes from supplementary tables. Genes are given as human symbols even where the study used another organism, and not in the table's order.

Column: 41598_2020_Article_78405.nxml--Human_CYP
Caption: silencing of individual CYP coding genes. In total, we knocked down the expression of **1**  PCB 28 metabolisation and mortality of adult Drosophila wild type (WT) and genotypes with an ubiquitous expression of dsRNA for certain CYP enzymesControlCYP19A1, CYP4F8, CYP4F11, CYP4F12CYP1A1/ CYP1A2CYP2C19, CYP2C8, CYP2C9, CYP2J2, CYP2R1, CYP21A2, CYP2A6, CYP2A13, CYP2C18, CYP2D6, CYP2F1, CYP2S1, CYP2U1, CYP2E1CYP3A4, CYP3A43CYP4F2, CYP4F3CYP4X1CYP4Z1, CYP4B1CYP51A1CYP7A1CYP7B1CYP46A1CYP39A1CYP8A1CYP26C1CYP4A22CYP4V2CYP3A5CYP17A1CYP2B6
Genes (14): CYP17A1, CYP26C1, CYP2B6, CYP39A1, CYP3A4, CYP3A5, CYP46A1, CYP4A22, CYP4V2, CYP4X1, CYP51A1, CYP7A1, CYP7B1, PTGIS
